Paper: PMC3045407
Gene lists read by software from the paper's tables and supplementary files (Rummagene). Names were converted to human gene symbols, whatever the organism studied; row order is not kept.

Column: pone.0017135.s011.doc-1-Gene
Caption: RT-qPCR assays were conducted (all the primers used in this study are listed in **Table S10**)  Primer sequences for the candidate genes of Mus Musculus and Homo sapiens that were used in the RT-qPCR assays are shown.(DOC)  Click here for additional data file
Genes (5): EGR2 HMMR KLF15 RNF144A VWA5A
